Paper: PMC13763839
Gene lists read by software from the paper's tables and supplementary files (Rummagene). Names were converted to human gene symbols, whatever the organism studied; row order is not kept.

Column: v1.xml-Table_1-Gene
Genes (10): DEPDC5, DNM1, FOXG1, GRIN2A, GRIN2D, KCNQ3, SCN1A, SCN8A, SNAP25, UBE3A
